Gene lists read by software from the paper's tables and supplementary files (Rummagene). Names were converted to human gene symbols, whatever the organism studied; row order is not kept.

Genes (1026): SIPA1L3, FGB, GALK1, RAB1B, TPR, HSP90AB1, TES, PUF60, AATF, HECTD1, AIF1L, FMR1, GSN, TUBB2B, PRC1, CNBP, H1-5, DDX50, ARHGEF2, COPS4, EEF1B2, MYO1C, RPL37A, PSMD11, LACTB, SF3B4, H4C1, PSMA2, RER1, HS2ST1, ABCF2, GNAI2, U2SURP, EIF2S1, DDX24, FAM91A1, ADD3, PRSS3, RPS6, FRG1, ARHGAP22, PPIA, ATP5F1B, PTGES3, TK1, RPS15, RACK1, DCD, DDX39A, RPS24, TMOD2, PPP6R3, KTN1, MCM3, PRRC2A, SNRPF, PSMD5, KHDRBS1, MIB1, AHNAK, MYL6, AP1B1, NEXN, USP39, PRKRA, HAUS1, EIF3B, TST, DSC1, CRLF3, EIF5B, DARS1, G3BP1, GCN1, SMNDC1, C4A, DNM1L, HNRNPD, ATP5F1A, RPS8, MRPL14, USP15, PPP2R1A, SDC4, DYNC1LI2, PDS5B, NOP2, EIF4A3, GOLPH3, FAM120A, TGM2, SRSF1, CAD, NMT2, NOP58, MYL12A, HMGA1, SPTBN1, RBM7, DRC10, RTCB, GRSF1, PRPF8, RPS26, RFC1, DNAJC9, PGAM5, LRCH3, NHSL3, MOV10, GTF2E1, DST, CNOT12, ELOB, DDX18, DOCK7, PTBP1, RBBP4, DDX5, GMPS, RPLP2, PCBP1, SFPQ, DHX15, TRIO, RPSA, KRAS, MTREX, PPP1CA, ARF3, HNRNPLL, LGALS3, GRAMD4, PYM1, ARHGEF40, RPL32, TLN1, RPL22L1, SERPINE2, DDX6, GJA1, GNL3L, CTTNBP2, S100A11, FLOT2, LSM14A, KIFC1, FMNL2, SMPDL3B, BRK1, CTNNAL1, FSCN1, RFC2, RAN, ELP3, TMOD1, JUP, MYO5C, DAB2, ZC3H15, LYN, SRPK1, ARPC4, EHBP1L1, UNK, EXOSC5, EXOSC4, BRIX1, PWP1, NOP9, MFAP1, SH3GL1, GPATCH8, TJP2, CPNE8, IGF2BP2, RPL34, HEATR3, SRSF3, RPL26, CPNE2, SEC23A, PNN, HYPK, DNMT1, ZYG11B, CNOT1, EIF1AX, RPS14, ZNF281, CNN2, RARS1, IWS1, NUCLEOLIN, PUM3, HSPG2, PSME1, SND1, TSR1, ELOC, PRDX1, SESTD1, SNRNP200, HSP90AA1, CAND1, H1-2, SERPINH1, KARS1, MPRIP, BCKDK, RANBP1, AIMP1, IPO5, UBA52, TNS2, SAP30BP, PHLDB3, SURF4, DNAJC13, RPL22, SKP1, EXOSC7, FRMD4A, ENO3, TSLIG3B, DSEL, PPIB, GNAS, CHTOP, CALD1, NAA16, HDDC3, SMC2, RFC3, ELOA, TSG101, TOM1L2, MYEF2, DNAJA2, ALYREF, RPL28, P4HB, LIPE, P4HA1, CSRP1, BTF3, GALNT3, C1QA, RPL19, CTTN, MAP4K4, KIF23, GAPDH, DDX41, BMP1, RPS23, KCMF1, MTPAP, SRP68, RFC5, TOM1, TXNL1, SLC25A5, ENO2, CLTCL1, FAM184B, RPL12, H2AC21, HOOK3, MTMR2, KIF2A, ACAA2, MTSS1, RRM1, DRG1, ABCF1, PNPLA6, CDC40, RTRAF, FUS, PHLDB1, GRB2, PPIG, SRP72, CHMP4B, EIF2S2, CBLN1, AKT1, RPL7, THUMPD2, ACADS, RPS2, PRDX2, SAP18, CDC42BPA, LLGL1, LDHA, DPM1, CLTC, COPG1, PHGDH, RPS27L, IQGAP1, DEK, TUBA1B, DHX29, EXOSC6, ALDH2, DNAJA1, FRYL, RPL27A, DSP, RPF2, SF3B3, RPL7A, NES, TMPO, EEF1A1, SPATS2, CNN3, TMOD3, EPB41L5, FBL, RO60, IFRD2, HNRNPAB, RAD50, NOL12, FTSJ3, CAPZB, BUD31, EIF4E2, RUVBL1, TXNDC5, LBR, CFL1, IPO7, DLG3, ABCE1, CARHSP1, SRGAP2B, HIP1, CTPS1, CYTH1, PURA, RPS27, RBMX, ARPC5L, RCC2, ALDOA, LRCH2, PRPF38B, AFG2A, HSPA9, LRCH1, RPS5, MCM5, UBAP2L, PSMD7, S100A10, RACGAP1, RPL21, MYH11, TRA2A, LRRFIP2, RPL24, GNL2, SMC3, SUB1, ANXA5, RPS17, NOB1, HADHB, SYNCRIP, SLC25A11, INPP5D, THRAP3, NIP7, RPL10A, PSMA5, PSMD2, HNRNPA1, RECQL4, RUVBL2, HIC2, RPL36AL, ATP5F1C, RPS16, MATR3, ANXA2, ACTC1, TRIOBP, PDCD11, CSNK2A1, EIF3F, EHD1, RASA4, PLEC, NUMA1, HMGA2, ACP1, UBTF, DNAJB11, STK26, UBAP2, REPS1, FAM193B, YBX1, UBXN1, FCHO2, CCT3, AP2S1, HNRNPA2B1, DPY30, GLYR1, OLA1, SNRPG, SNX18, ANKHD1, FBLL1, SVIL, SAPCD2, EIF2S3, HNRNPL, GIGYF2, WBP11, SLC25A6, ABLIM1, EWSR1, CCDC18, PLOD2, NUP62, PLS3, ZYX, TRIM56, VCP, CTNND1, CALM3, GRWD1, HNRNPUL1, STON2, ILF2, CLTA, EXOSC8, LUZP1, STK39, TWF1, EPS8, CHRNA4, MAP2K3, VRK1, ARHGEF1, TRIM26, RPL23, ZCCHC8, SELENOF, WDR5, SERBP1, EEF1E1, SNX9, CAVIN1, TPM1, SRP14, CDC42EP1, WDR1, NPM1, MRTO4, ARHGEF17, EEF1D, CFAP20, CRIP1, HNRNPU, TOP2A, PRPF19, CAPRIN1, MELK, RPLP1, DIMT1, TSLIG3A, LUC7L2, DDX47, VIM, FXR1, SEPTIN2, RIOX1, RPS4X, TANC1, RAB40A, CYFIP1, DPYSL2, ILK, RAP2B, BAG2, PDCD6IP, PPAN, PURB, CCNK, RAB10, USP43, DNAJC21, BCLAF1, SMC4, NAP1L4, PFDN5, ACTR2, PPP1R9B, CAPZA2, RRS1, YWHAZ, ACTG1, NSUN2, EPPK1, SRSF6, RPL27, EIF3L, MTDH, SEPTIN7, RPN1, S100A4, DKC1, HNRNPF, SRSF9, PRDX4, DDX21, RBM39, DDX17, ECD, NOD1, TCOF1, STAU1, GXYLT2, PAICS, RPL13, GLRX3, CCT2, RPS3, ACTN4, H3C15, FLNB, ASCC3, ITSN2, UBE2L3, PSMD1, LMNA, RPL36, DGKZ, CDK13, FLNC, GTPBP4, SRSF11, RPL18A, RRP12, SEMA3E, U2AF1, HNRNPA0, SSR1, YARS1, CDK2AP1, XRN2, RBM25, PRPF38A, MRPS12, AP2A2, ELMO2, NOP53, ZBED6, H2BC13, ELAVL1, NFYA, TUBB3, EXOSC3, IARS1, RPS9, ANGPTL2, RPL23A, SSR4, IGHMBP2, SLC2A1, CCT4, RBM3, RPL5, MYO1D, ECT2, H1-0, RPL15, GBP1, RFK, MYO5A, UBR4, HNRNPM, DHX9, TRIP12, GAR1, MTAP, RPS12, DNAJB6, ESYT2, TRIM28, MYH14, NUMB, RBM8A, RBM14, YWHAQ, NVL, RPL4, DSG1, LSM12, EEF2, PPFIBP1, SRRM2, RPS13, YME1L1, CFL2, ASCC2, ARPC3, DDX56, RPL18, DYNC1H1, LUC7L, LIMA1, MYO1E, PSMC4, COPB2, RAI14, MYO10, ATP2A1, CIRBP, LARP4B, LRRC59, CAPZA1, SPECC1, KPNB1, MCM4, AGO2, CEP170, CLIC1, NCOA3, PPM1G, RHOA, CGNL1, ARPC1B, NACA, PI4KA, DHX38, ANAPC1, OSBPL3, EPRS1, ACTB, RPN2, NDRG1, RNF213, IMPDH2, SNU13, PGD, XPO1, SPECC1L, TRIM25, CSDE1, RPL14, SNRPA1, ZFP91, CCT5, RPS15A, HNRNPK, RNF2, TUBB4B, TUBA4A, DOCK8, EHD4, USP10, KIAA1217, PLOD3, PRKAR1A, PHC2, NUDT21, PIK3C2A, RPS25, RPL35A, RPS10, H2AZ2, MAP7D1, MYL12B, CDC5L, LUC7L3, RPL13A, TGM3, RPL35, DECR1, SERPINB12, FAF2, SIN3A, PPP2R2A, BUB3, DDX3X, C10orf67, AP2M1, MARK3, EIF5A, EDC4, EIF4G1, NSUN5, CDC37, LMO7, TPM4, DHRS4L2, PSMD8, GNB2, RPS20, WAPL, SNRPE, PRMT5, VCL, PXN, BCAS2, IFRD1, TNPO3, PRPF40A, NUP155, FERMT2, SLC25A12, EIF4A1, RPL30, CCDC157, DAPK3, PIP, PAK1IP1, FXR2, SLC25A4, RPL11, PKM, ATP6V1A, PSMC1, RPL38, PCM1, MAPKAP1, PPP1CB, YWHAE, PSMC5, NAP1L1, MYH9, PPL, PABPC1, SMU1, EIF3D, SSB, WDR82, CANX, ANKRD17, YWHAB, ANXA1, SRSF10, NEMF, SLC25A3, HNRNPC, DNAJC2, PCBP2, LARP1, HDAC1, TRIM21, CSNK2B, ATAD3A, HSPA6, ARPC2, S100A6, EIF6, FMNL3, CLK3, SRRM1, SUPT16H, FARP1, PFKL, ROCK1, AP2B1, NPM3, JMY, MYL6B, COPS3, TUBB8, BMP2K, SUN2, NIPBL, LZTS2, PICALM, RPL3, IQSEC1, ABCD3, AFAP1, FLNA, CORO1C, LARS1, MARS1, G3BP2, RPL6, DDX1, RFC4, SCRIB, UGDH, AIMP2, MAP1B, PCNA, AP2A1, HSPA8, XRN1, UACA, KIF5B, MYO18A, PDIA3, CASP14, RPL9, MYL1, FLII, RNGTT, SSRP1, CLTB, CUL3, GSPT1, NUFIP2, VCAM1, SNRPD1, ZNF529, GALNT6, CAMK2D, EIF3A, HSPA5, IGF2BP3, CGN, SRRT, PSIP1, SIPA1, CPA4, TCHH, ACAA1, MYO1B, ERH, MYO6, ATP5PO, PGS1, CDK11B, MYH10, RPL17, RPS29, HNRNPH1, UPF1, ARF4, VDAC2, PNO1, SRSF7, TFAP2A, CKAP4, PRKAR2A, DYNLRB1, ENO1, NT5E, SNRPD2, RSL24D1, SNRPN, GPC1, DBN1, RBFOX2, DCAF13, PRPS1, CPSF6, LRRFIP1, SGPL1, RPL10, YWHAG, CDC42BPB, TAGLN2, ZC3H4, PAWR, PALM2AKAP2, RPS3A, KCTD10, PSMD6, ADD1, C22orf23, BRMS1L, MRPS34, NASP, HDLBP, NCKAP1, RPL7L1, ILF3, HEXIM1, HNRNPR, TPI1, C1R, NONO, GART, DYNC1LI1, SDCBP, RPLP0, TECR, EFR3A, TMCO1, DYNLL1, TUBB6, ACTR3, TUBB, EZR, SRSF5, DTNB, HSPA4, TPM3, U2AF2, RPS19BP1, CAND2, OTUB1, CAMK2G, SNRPD3, RPS11, RPS7, SMAD3, HTRA1, DUT, C1QB, USP7, LRRC40, PRPF31, PADI4, PPP1R12A, ABRACL, TARDBP, MRPS22, SIPA1L1, PGK2, EPN3, UQCRQ, MEN1, RPS19, HSPD1, LSM14B, BANF1, PES1, IPO9, RTTN, NOP56, RCN2, DHX30, ACSL4, HMGB1, CCT7, PARVA, RNPS1, RRBP1, MRPS25, ATXN2L, TUFM, LARP7, KHSRP, DDB1, CNOT9, CLPX, SH3BGRL2, PSMC6, CPSF7, NEDD4, TJP1, BAIAP2, DDX54, TCP1, SF1, ACTN1, TUBA1C, PSMD12, STRAP, H3-3A, H3-7, CHD4, LSG1, PLCB3, FAU, CSNK1A1, H2AC14, PHB1, RBM28, PDIA6, PDLIM7, ARPC5, ACTR1A, FGG, SPTAN1, RPL8, RPS18, TRA2B, SERPING1, CLINT1, WDR12, COL5A1, COPA, RPS28, RPL31, PARP1, ACIN1, SRSF2, EEF1G, PUS7, SF3A3, NEDD4L, SF3B2, CCT6A, PSMC3, EFTUD2, YWHAH, PSMC2, GTPBP1, LGALS1, MAPK1, TUBG1, HNRNPA3, FAM32A, NARS1, PRP4K, ANKRD28, TOP1, LASP1, ZNF593, TOP2B, POLRMT, NAT10, VARS1, TINAGL1, CCT8, SQSTM1, RRP15, NISCH
Column: ADVS-12-e11081-s002.xlsx-Protein-Gene

Paper: PMC12561327
